Paper: PMC10102848
Source: Rummagene, which extracts columns of genes from supplementary tables. Genes are given as human symbols even where the study used another organism, and not in the table's order.

Column: can-22-1769_table_s3_suppst3.xlsx-all_sample_correlation-Table_S3_1_Pearson_correlation_coefficient_of_gene_expression_averaged_by_sample_in_all_53_samples
Caption: Batch specific co-expression analysis  Click here for additional data file
Genes (38): ADAM28, CADM1, CAV1, CCR10, CD19, CD22, CD24, CD38, CD40, CD79A, CD79B, DCC, DPEP1, EDNRB, FCER2, FCRL1, FCRL2, FCRL5, GPR160, GPRC5D, HVCN1, IL5RA, ITGA8, KCNN3, LAX1, LSAMP, LSR, MS4A1, P2RX5, PARM1, PERP, PLPP5, SDC1, SLAMF7, SLC1A4, TNFRSF13B, TNFRSF13C, TNFRSF17

Column: can-22-1769_table_s3_suppst3.xlsx-co-exp_genes-Table_S3_2_Gene_pairs_showing_co-expression_related_to_Figure_4B
Caption: Batch specific co-expression analysis  Click here for additional data file
Genes (45): ADAM28, BMP8B, CADM1, CAV1, CCR10, CD19, CD22, CD24, CD38, CD40, CD79A, CD79B, CTHRC1, DCC, DKK1, DPEP1, EDNRB, FAM3C, FCER2, FCRL1, FCRL2, FCRL5, FRZB, GPR160, GPRC5D, HVCN1, IL5RA, ITGA8, KCNN3, LAMC1, LAX1, LSAMP, LSR, MS4A1, MYDGF, MZB1, P2RX5, PARM1, PERP, PLPP5, SDC1, SLAMF7, SLC1A4, SMOC1, TNFRSF13B

Column: can-22-1769_table_s3_suppst3.xlsx-co-exp_genes-Unnamed_1; can-22-1769_table_s3_suppst3.xlsx-mutually_exclusive_exp_genes-Unnamed_1
Caption: Batch specific co-expression analysis  Click here for additional data file
Genes (46): BMP8B, CADM1, CAV1, CCR10, CD19, CD22, CD24, CD38, CD40, CD79A, CD79B, CTHRC1, DCC, DKK1, DPEP1, EDNRB, FAM3C, FCER2, FCRL1, FCRL2, FCRL5, FRZB, GPR160, GPRC5D, HVCN1, IL5RA, ITGA8, KCNN3, LAMC1, LAX1, LSAMP, LSR, MS4A1, MYDGF, MZB1, P2RX5, PARM1, PERP, PLPP5, SDC1, SLAMF7, SLC1A4, SMOC1, TNFRSF13B, TNFRSF13C, TNFRSF17

Column: can-22-1769_table_s3_suppst3.xlsx-mutually_exclusive_exp_genes-Table_S3_3_Gene_pairs_showing_co-expression_related_to_Figure_4B
Caption: Batch specific co-expression analysis  Click here for additional data file
Genes (45): ADAM28, BMP8B, CADM1, CAV1, CCR10, CD19, CD22, CD24, CD38, CD40, CD79A, CD79B, CTHRC1, DCC, DKK1, DPEP1, EDNRB, FAM3C, FCER2, FCRL1, FCRL2, FCRL5, FRZB, GPR160, GPRC5D, HVCN1, IL5RA, ITGA8, KCNN3, LAMC1, LAX1, LSAMP, LSR, MS4A1, MYDGF, MZB1, P2RX5, PARM1, PERP, PLPP5, SDC1, SLC1A4, SMOC1, TNFRSF13B, TNFRSF13C

Column: can-22-1769_table_s6_suppst6.xlsx-bulkVSsc_corr_mmrf-Table_S5_Pearson_R_correlation_values_between_bulk_RNA_expression_and_scRNA_expression_in_PCs_for_target_genes
Caption: Pearson R correlation values between bulk RNA expression and scRNA expression in PCs for target genes  Click here for additional data file
Genes (56): ADAM28, AIM2, BACH2, BANK1, BLK, CADM1, CAV1, CCR10, CD19, CD22, CD24, CD38, CD40, CD79A, CD79B, DCC, DPEP1, EAF2, EDNRB, FCER2, FCRL1, FCRL2, FCRL5, FCRLA, GPR160, GPRC5D, HLA-DOB, HNRNPL, HVCN1, IL5RA, ITGA8, KCNN3, LAX1, LSAMP, LSR, MS4A1, MZB1, P2RX5, PARM1, PAX5, PERP, PIM2, PLPP5, POU2AF1, RER1, SDC1, SEC11C, SLAMF7, SLC1A4, SWAP70, TCL1A, TEX9, TNFRSF13B, TNFRSF13C, TNFRSF17, VCP

Column: can-22-1769_table_s2_suppst2.xlsx-Sheet1-Table_S2_Novelty_of_identified_targets
Caption: Novelty description of candidate tumor markers. Each gene is ranked according to existing literature and/or clinical trials investigating its role in multiple myeloma. Representative studies are listed  Click here for additional data file
Genes (23): CADM1, CAV1, CD19, CD38, CD40, CD79A, CD79B, DPEP1, EDNRB, FCRL2, FCRL5, GPR160, GPRC5D, IL5RA, ITGA8, KCNN3, LSAMP, LSR, PARM1, PERP, PLPP5, TNFRSF13B, TNFRSF13C
